Gene lists read by software from the paper's tables and supplementary files (Rummagene). Names were converted to human gene symbols, whatever the organism studied; row order is not kept.

Genes (9): CD19 CD22 CD33 CD5 CD7 CD70 CLEC12A IL3RA TNFRSF17
Column: KONI_14_2563099.nxml-Table_1-Antigen_target

Paper: PMC12477870
